Paper: PMC11633476
Gene lists read by software from the paper's tables and supplementary files (Rummagene). Names were converted to human gene symbols, whatever the organism studied; row order is not kept.

Column: ADVS-11-2404717.nxml--Unnamed_0
Genes (7): GAPDH SLC6A3 ATF6 SNCA BDNF TH DRD2
